Paper: PMC13068320
Gene lists read by software from the paper's tables and supplementary files (Rummagene). Names were converted to human gene symbols, whatever the organism studied; row order is not kept.

Column: pbio.3003729.s011.xlsx-Figure_6-Unnamed_2
Genes (176): ABI2 ACTMAP ADGRG1 ADSL AKT2 ANKRD13B ANLN AP2M1 ARMC1 ASAP1 ASPM ATF2 ATP13A3 ATP6AP1 AZIN1 BAX BBX BPHL BRCA1 C1orf174 CCDC138 CCDC43 CCDC77 CCNB1IP1 CCNF CDC23 CDC25C CDC45 CDCA7 CENPA CENPE CEP170 CEP192 CKAP5 CLN6 CLPB CPAP CPSF2 CPSF6 CRKL CTPS1 CUX1 DARS2 DDR1 DDX39A DLGAP5 DTL DUS4L DUSP12 DYNC1H1 EHMT2 EIF4G1 ELOVL5 EPN2 ERCC3 EWSR1 EXOSC10 EXOSC2 EZH2 FANCA FANCI FANCL FOXM1 FUS GABPB1 GANAB GATAD2A GINS4 GIT1 GNB1 GTF3C5 GTSE1 HDAC1 HMGA1 HMGXB4 HMMR HNRNPA2B1 HNRNPA3 HNRNPL HPS3 HPS4 HSPD1 ILF3 INO80 INTS2 INTS7 IRAK1 KDM1A KHSRP KIF23 KIF4A KLHL24 KNTC1 KPNA4 LDB1 LIG1 LMAN2L LRRC42 MAP4K4 MCM4 MELK MKI67 MORF4L2 MTX1 MTX2 MYBL2 MYH10 MYNN NCOR2 NCSTN NDE1 NOL11 NUP93 OIP5 OSGEPL1 PAPOLG PARD3 PARL PARN PDIA6 PGS1 PHF12 PNPT1 POLE POT1 PPFIA1 PPHLN1 PRMT1 PRR11 PSMD14 PTBP1 PTK2 R3HDM1 RACGAP1 RAD51 RAD51AP1 RAD54L RBM42 RCC1 RFC5 RFT1 RIMOC1 RNF34 RNPEP RPL39L RRP15 RUVBL2 SAE1 SCAMP3 SF3B3 SFSWAP SGPL1 SHC1 SIRT5 SKA3 SLC25A39 SNRNP70 SPAG5 SREBF1 SUPT7L TAF1B TBX3 TDP1 TLK2 TMPO TRRAP TSNAX TTC4 TUBD1 UBE2I UBXN2A VTA1 XPNPEP3 ZC3H14 ZNF639 ZWINT
